Paper: PMC3426307
Source: Rummagene, which extracts columns of genes from supplementary tables. Genes are given as human symbols even where the study used another organism, and not in the table's order.

Column: v1.xml-Table_I-Ligand
Genes (7): CD276, CD80, CD86, ICOSLG, NCR3LG1, PDCD1LG2, VTCN1
